Paper: PMC3349252
Gene lists read by software from the paper's tables and supplementary files (Rummagene). Names were converted to human gene symbols, whatever the organism studied; row order is not kept.

Column: PPAR2012-269751.nxml--Gene_ID
Caption: library of high-confidence predicted PPAR target genes as published by Lemay and collaborators [21] (**Table 2**)  Upregulated genes containing PPRE sequencesbClofibrateAS601245ITGBClofibrate + 601245ANKRD12CASP2CBX5CCND1CYP1A1DDX17DSTDUSP6EHBP1EWSR1FOSL1LMCDMARCKSMCAMMLL3NR2F2PCYOX1RBM8ASPENTBL1XR1TTC3USP47ZNF281ZNF294
Genes (17): ACTC1, AP3D1, BDP1, CYP1A1, FGB, HNRNPA1, IL6ST, LARP4B, NXT2, RPS27A, SLC39A14, SMARCC1, TFRC, THRA, TRUB1, VAPB, WASF2

Column: PPAR2012-269751.nxml--Unnamed_0
Genes (23): ANKRD12, CASP2, CBX5, CCND1, CYP1A1, DDX17, DST, DUSP6, EHBP1, EWSR1, FOSL1, KMT2C, LTN1, MARCKS, MCAM, NR2F2, PCYOX1, RBM8A, SPEN, TBL1XR1, TTC3, USP47, ZNF281
